Paper: PMC4119403
Source: Rummagene, which extracts columns of genes from supplementary tables. Genes are given as human symbols even where the study used another organism, and not in the table's order.

Column: supp_ddu159_ddu159supp_tables.xlsx-DiscoveRx-Unnamed_0
Caption: Supplementary Data
Genes (349): MAP3K9, MAP4K3, PAK2, TNK2, CDKL3, GSK3A, TYRO3, MAP4K4, MELK, GRK1, MAPK8, LIMK1, SNRK, INSR, NUAK1, MAP4K1, HIPK4, STK38L, CSNK1A1L, IRAK3, PDPK1, ABL2, NUAK2, MAP3K19, MAP3K5, NEK1, BRSK2, PIM3, MARK2, DAPK1, MAP4K2, ERBB3, PHKG2, NTRK1, CDK3, SBK1, PAK1, CDK13, CAMKK2, PAK4, CDK11B, ACVR1, STK32C, PIK3CD, TLK2, ROS1, ANKK1, MAP3K11, ACVR1B, DAPK2, LCK, ACVR2A, CDK8, MKNK1, CDC42BPA, TXK, CLK3, MAP3K10, DCLK3, MAP2K7, PIK3C2G, MYLK4, PIM2, PTK2, STK3, INSRR, GRK7, DSTYK, PKMYT1, MAP3K6, HCK, MAPKAPK2, HIPK3, MAPK10, MYLK, PAK5, WEE2, RIOK2, HASPIN, TNIK, PLK1, BMPR1A, FRK, PRKG1, CLK2, RIOK3, GRK4, CIT, TSSK1B, MATK, MAP2K3, EPHA4, NEK7, FGR, CDKL2, AAK1, MAP3K3, MAP3K1, EPHB3, PRKCE, ERBB2, MAP3K13, COQ8B, PHKG1, MUSK, TNNI3K, GSK3B, STK36, PDGFRB, DCLK1, AXL, PRKCQ, PAK6, PIM1, MYLK2, ACVR2B, TNK1, HUNK, WNK3, CSNK1G3, NEK9, MET, ITK, NEK3, STK32B, GAK, SRC, EPHB2, CASK, PRKCH, BTK, PIK3CG, KIT, SLK, CSNK1E, FGFR3, CDK17, RIPK1, MAP2K1, EIF2AK1, MERTK, BMPR2, EPHA6, SYK, PRKG2, MAP3K2, EPHA1, FER, ROCK2, PTK6, LYN, MAP4K5, MYO3A, RIPK2, TRPM6, TIE1, CAMKK1, CSK, CAMK2G, CSF1R, MAPKAPK5, CHEK2, MAST1, PLK2, EPHA8, TBK1, TAOK1, CDK15, CSNK1G1, LIMK2, PRKCI, LRRK2, MARK1, MINK1, STK33, CAMK1G, ZAP70, SRPK3, IRAK1, CAMK2B, MAPK15, RAF1, CAMK4, CSNK1A1, MAP3K15, HIPK1, AKT1, STK26, NEK11, MAP3K4, PIP4K2C, STK35, ULK2, BRSK1, MST1, MAPK1, CDK11A, NEK6, STK11, TGFBR2, WNK1, MAP3K20, DMPK, LATS2, SRPK1, TEK, FYN, MYO3B, PKN1, CAMK2A, DYRK2, HIPK2, TESK1, TGFBR1, NTRK2, RPS6KB1, PKN2, MAP2K2, EPHA5, SIK3, WEE1, DDR1, SRMS, CDKL1, CSNK1D, IKBKE, CAMK1, PIK3C2B, CDC42BPB, CDK9, AURKB, ERN1, LTK, TEC, MTOR, PIK3CA, STK24, MST1R, CHEK1, BMPR1B, AKT3, CDK5, MAP2K6, CLK4, STK16, AURKC, ACVRL1, CAMK1D, SGK1, PRKD2, IKBKB, SRPK2, NEK5, CILK1, FGFR4, EPHA7, STK17B, OSR1, DYRK1A, PI4KB, EPHB6, CSNK1G2, ULK3, NLK, STK32A, PIP4K2B, CDC42BPG, STK25, ALK, BMX, BUB1, EPHB4, NIM1K, PRKD1, NEK4, AKT2, PDGFRA, PLK3, FES, FLT4, FLT3, EPHA2, PTK2B, RET, RIOK1, RIPK4, CDK18, PLK4, CDK16, PIP5K1C, CHUK, EPHA3, LATS1, MKNK2, FGFR2, SGK3, AURKA, CDK2, CLK1, COQ8A, FLT1, PIP5K1A, PRKCD, TTK, MAP2K5, EIF2AK2, BRAF, CDK14, CAMK2D, DAPK3, ULK1, DCLK2, NTRK3, CSNK2A2, DDR2, TLK1, EPHB1, PRKD3, MAP2K4, MARK3, ROCK1, FGFR1, TAOK3, NEK2, VRK2, MAPK3, IGF1R, TAOK2, PIK3CB, MARK4, CDKL5, ERBB4, EGFR, KDR, BMP2K, CSNK2A1, STK17A, MAK, PRKX, DYRK1B, CDK7, STK10, MAPK9, MAPK7, BLK, PAK3, STK39, IRAK4, SIK2

Column: supp_ddu159_ddu159supp_tables.xlsx-ActivX_-_hPBMCs-Unnamed_0
Caption: Supplementary Data
Genes (77): STK24, NEK9, SGK3, FGR, STK3, RIPK3, PIK3C3, MAP2K3, ATR, MAP2K1, PRKAA1, CDK11A, RPS6KB2, TP53RK, TBK1, BTK, PRKDC, PIP4K2C, PIP4K2A, PAN3, LRRK2, NEK7, GCK, MST1, TNK2, IRAK1, PIKFYVE, EIF2AK2, STK11, MARK3, MAP3K4, FER, ERN1, GSK3B, MAP2K4, GRK2, MAP3K5, SMG1, GSK3A, CDK2, ROCK1, BRAF, MAST3, MAP3K2, PIK3CB, MARK2, CHEK2, MAP3K1, ULK3, SLK, STK10, MTOR, DGKA, AKT1, FES, LYN, JAK1, MLKL, CSK, CDK5, SYK, STK38L, PI4KB, MAP3K20, PKN1, TAOK2, MAP4K1, MAP3K11, IRAK4, LATS2, NEK1, MAP4K5, ZAP70, ILK, LATS1, ITPK1, MAP2K6

Column: supp_ddu159_ddu159supp_tables.xlsx-ActivX_-_rWBCs-Unnamed_0
Caption: Supplementary Data
Genes (95): LYN, CDK7, RPS6KC1, MARK2, MAP3K1, MAP3K3, ULK3, CDK2, JAK1, MAP2K7, SRC, STK3, MAP2K1, MAP3K20, CHEK1, CDK11A, AKT1, MAP4K1, NEK7, STK26, OSR1, PIK3CG, CDK10, TLK1, SGK3, STK10, MLKL, GRK5, PTK2B, CDK9, PRKAA1, MAP2K2, PIK3CD, FES, MAP3K9, MAP4K5, NEK9, STK11, CSK, HCK, GSK3A, MAP2K6, PI4KA, RIPK3, DGKH, ATR, CHEK2, MAP3K2, LATS1, PIK3CB, LRRK2, STK24, ILK, TLK2, BMX, SLK, PIP4K2B, PIP4K2A, BTK, MARK3, FYN, MYLK, GSK3B, SYK, GCK, PIK3C3, SMG1, PIKFYVE, STK38L, MAP3K11, AURKB, BRAF, FGR, IRAK1, TAOK2, MST1, MAST3, PI4KB, PKD2, PLK1, GRK2, PAK2, PIP4K2C, IRAK4, MAP2K4, EIF2AK2, MAPKAPK2, NEK1, MAP2K3, ZAP70, FER, MATK, CSNK1A1, ROCK1, CDK5

Column: supp_ddu159_ddu159supp_tables.xlsx-ActivX_-_mouse_brain-Unnamed_0
Caption: Supplementary Data
Genes (90): AXL, ILK, PKD1, CHEK1, PIK3C3, MAPK9, TBK1, PI4KB, CASK, NTRK3, BRAF, TNK2, PRKAA2, CDK16, PTK2B, MAP3K4, NTRK2, STK10, TLK1, MAP2K6, SYK, MAP2K1, CDK9, MST1, CAMKV, STK3, OSR1, CDK5, SGK3, PI4KA, MARK4, PIK3C2B, STK11, NEK9, NEK7, EIF2AK2, PDK1, PIK3CB, STK24, GCK, MAP4K5, GSK3B, CDK20, PNCK, PIKFYVE, PIP4K2B, IGF1R, MYLK, MAP3K10, NEK8, IRAK4, NEK1, LRRK2, PIP4K2C, MAP2K4, NIM1K, SIK3, CDK14, MARK2, PIP5K1C, LYN, MAP3K11, FYN, PTK2, ULK3, CIT, MAP2K2, ATR, PRKAA1, EGFR, STK25, INSR, FES, AKT1, MAP3K9, SNRK, MAP2K7, FER, MARK3, MAPK10, DCLK1, SLK, MAP3K2, PIP4K2A, ITPKA, GSK3A, STK38L, BRSK2, MLKL, CSK

Column: supp_ddu159_ddu159supp_tables.xlsx-ActivX_-_rat_brain-Unnamed_0
Caption: Supplementary Data
Genes (89): MARK1, EGFR, LIMK1, CAMKV, MAP2K2, GSK3A, SYK, STK3, ULK3, IRAK1, FER, PRKAA2, NEK7, PRKAA1, OSR1, MLKL, BRAF, LRRK2, FES, PIKFYVE, GCK, ATR, MAP2K5, MAP3K10, IRAK4, IGF1R, FYN, DCLK2, TNK2, STK11, MARK2, LATS1, PIP4K2A, NEK9, SGK3, MAPK9, PI4KB, MAP4K5, PI4KA, PIK3C3, PIP4K2C, PIP5K1C, MARK3, TLK1, NEK1, BRSK1, MAP2K1, SNRK, NTRK2, MAP2K6, CHEK1, CASK, MAP3K11, PDK1, MAP2K4, SIK3, BRSK2, NTRK3, AXL, PIK3CA, PNCK, GSK3B, SMG1, CDK16, STK25, SLK, MAP3K4, MAP3K2, CSK, MARK4, STK38L, RPS6KC1, MAP2K7, STK24, CDK5, PIK3CB, DCLK1, MAPK10, PIP5K1A, TBK1, EIF2AK2, ILK, CDK14, INSR, ERN1, MST1, PTK2, MYLK, STK32B
